Gene lists read by software from the paper's tables and supplementary files (Rummagene). Names were converted to human gene symbols, whatever the organism studied; row order is not kept.

Genes (5): IL1B, IL6, MMP9, PPARG, TNF
Column: fendo-15-1275816.nxml-Table_2-Target

Genes (267): ABAT, ABCA2, ABCC1, ACACA, ACHE, ACP3, ADCY2, ADH1B, ADH1C, ADIPOQ, ADRA1A, ADRA1B, ADRA1D, ADRA2A, ADRA2C, ADRB1, ADRB2, AHR, AHSA1, AKR1B1, AKR1C1, AKR1C3, AKT1, ALOX5, APOB, APP, AR, ATP5F1B, BACE1, BAD, BAX, BCHE, BCL2, BCL2L1, BIRC5, CA1, CA12, CA2, CALM2, CASP3, CASP7, CASP8, CASP9, CAT, CAV1, CCL2, CCNA2, CCNB1, CCND1, CD14, CD40LG, CDK1, CDK2, CDK4, CDKN1A, CDKN2A, CES1, CFB, CHEK1, CHEK2, CHRM1, CHRM2, CHRM3, CHRM4, CHRM5, CHRNA2, CHRNA7, CHUK, CLDN4, COL1A1, COL3A1, CRP, CTRB1, CTSD, CXCL10, CXCL11, CXCL2, CXCL8, CYP19A1, CYP1A1, CYP1A2, CYP1B1, CYP3A4, DCAF5, DGAT2, DIO1, DPP4, DRD1, DUOX2, E2F1, E2F2, EGF, EGFR, EIF6, ELK1, ERBB2, ERBB3, ESR1, ESR2, F2R, F3, F7, FASN, FKBP1A, FOS, FOSL2, GABRA1, GABRA2, GABRA3, GABRA5, GABRA6, GAS6, GBA1, GJA1, GOT1, GRIA2, GSK3B, GSR, GSTM1, GSTM2, GSTP1, HAS2, HCK, HIF1A, HK2, HMGCR, HMOX1, HSD3B1, HSD3B2, HSF1, HSP90AB1, HSPA5, HSPB1, HTR2A, HTR3A, ICAM1, IFNG, IGF2, IGFBP3, IKBKB, IL10, IL1A, IL1B, IL2, IL4, IL6, IMPA1, INSR, IRF1, JUND, KCNH2, KCNMA1, KDR, LBP, LDLR, LTA4H, LYZ, MAOA, MAOB, MAP2, MAPK1, MAPK10, MAPK14, MAPK3, MAPK8, MBLAC1, MCL1, MDM2, MET, MGAM, MMP1, MMP2, MMP3, MMP9, MPO, MT-ND6, MTF1, MTTP, MYC, NCF1, NCOA1, NCOA2, NFE2L2, NFKBIA, NKX3-1, NOS2, NOS3, NPEPPS, NQO1, NR1I2, NR1I3, NR3C2, NUF2, ODC1, OLR1, OPRD1, OPRM1, PARP1, PCNA, PCOLCE, PDE3A, PGR, PIK3CG, PIM1, PKIA, PLAT, PLAU, PLB1, PON1, POR, PPARA, PPARD, PPARG, PPP3CA, PRKACA, PRKCA, PRKCB, PRKCD, PRKCE, PRSS1, PSMD3, PTEN, PTGER3, PTGES, PTGS1, PTGS2, PTPN1, PYGM, RAF1, RASA1, RASSF1, RB1, RELA, RUNX1T1, RUNX2, RXRA, RXRB, SCN5A, SELE, SERPINE1, SIRT1, SLC2A4, SLC6A2, SLC6A3, SLC6A4, SLPI, SOAT1, SOAT2, SOD1, SPP1, SREBF1, STAT1, STAT3, SULT1E1, TGFB1, THBD, TNF, TOP1, TOP2A, TP53, TTR, TYR, UGT1A1, VCAM1, VEGFA, XDH, XIAP
Column: Table_2.xlsx-Sheet1-Gene_ID; Table_4.xlsx-Sheet1-Target_of_XBF

Genes (130): ABCC8, ACE, AKT2, APPL1, AQP2, ATL1, ATL3, ATP5PB, ATP5PD, ATP5PF, AVP, AVPR2, BLK, BSCL2, CANT1, CAPN10, CCR5, CCT5, CEL, CHN1, CNTNAP1, COA7, CTDP1, CTLA4, DCAF8, DHH, DIAPH3, DNAJC3, DNMT1, DST, EGR2, ENPP1, EPO, FBLN5, FDXR, FOXC2, GAN, GCK, GJB1, GJB3, GLIS3, GP1BA, GPD2, HFE, HINT1, HK1, HMGA1, HNF1A, HNF1B, HNF4A, HSD3B1, IAPP, IARS2, IER3IP1, IFIH1, IGF2BP2, IL1RN, IL2RA, IL6, INS, INSR, IRS1, IRS2, ITPR3, KCNJ11, KIF1A, KLC2, KLF11, LIPC, LIPH, MAFA, MAPK8IP1, MCM3AP, MFN2, MIA3, MORC2, MPZ, MTNR1B, MYH14, NEMF, NEUROD1, NFASC, NGF, OTOF, PAX4, PDX1, PDXK, PMP2, PMP22, PON1, PPARG, PRDM12, PRICKLE3, PTPN22, RETN, RETREG1, RFC1, RRAD, SCN11A, SCN9A, SCP2, SETX, SLC12A6, SLC25A46, SLC2A2, SLC30A8, SNAP29, SOD2, SORD, SPINK1, SPTBN4, SPTLC1, SPTLC2, SUMO4, TAGAP, TBC1D4, TCF4, TCF7L2, TDP1, TFG, TRPV4, TSPO, TSPOAP1, UCP3, VEGFA, VWA1, WFS1, WNK1, YIPF5, ZFP57
Column: Table_4.xlsx-Sheet1-OMIM

Genes (14): ABCB1, ALB, CYP1A2, CYP2B6, CYP2C19, CYP2C9, CYP2D6, CYP3A4, ORM1, ORM2, SCN10A, SLC6A2, SLC6A3, SLC6A4
Column: Table_4.xlsx-Sheet1-Drugbank

Genes (1437): A4GALT, AAAS, ABCB1, ABCB6, ABCC1, ABCC4, ABCC8, ABCD2, ABCD3, ABCD4, ABCG5, ABCG8, ABHD6, ACAD10, ACAD9, ACADM, ACAT1, ACE, ACO1, ACO2, ACOT8, ACOX1, ACTL6A, ACTR2, ACVR1, ACVRL1, ACYP2, ADAM9, ADAMTS17, ADARB1, ADAT3, ADH1C, ADH4, ADI1, ADIPOQ, ADIPOR2, ADRB2, AFF1, AGA, AGFG1, AGXT2, AHNAK, AIF1, AIFM1, AIM2, AKAP1, AKAP4, AKAP5, AKAP8, AKR1A1, AKT2, ALAD, ALB, ALDH18A1, ALDH3A2, ALDH6A1, ALG1, ALG14, ALKBH5, ALOX5, AMACR, AMH, AMPD3, ANG, ANKFY1, ANKRD12, ANKRD55, ANXA1, ANXA2, ANXA5, AOC3, AP1B1, AP1S1, AP2B1, AP4E1, APAF1, APBB2, APC, APEH, APOBEC3F, APOBEC3G, APOE, APOH, APOL1, APP, APPL1, APTX, AQP2, AQP5, AQR, ARAP1, ARF3, ARFRP1, ARG1, ARHGEF12, ARHGEF3, ARL13B, ARL2, ARL3, ARNT, ARR3, ASAP1, ASB7, ASCC1, ASMT, ASXL3, ATG7, ATL1, ATL3, ATP13A1, ATP1A2, ATP2B4, ATP6V1A, ATP6V1B2, ATP7A, ATRX, ATXN1, ATXN10, ATXN2, ATXN3, AUH, AURKB, AVP, AVPR2, B3GALT6, BANF1, BAZ1B, BBS1, BBS10, BBS4, BBS5, BBS7, BCHE, BCL10, BCL2, BCL2L11, BCL2L13, BCL6, BCORL1, BCS1L, BEST1, BHMT2, BICD2, BLK, BLTP1, BLZF1, BMP2, BMP6, BMPR1A, BRCA1, BSCL2, BST2, BTD, BTLA, BUB1, C19orf12, C5AR1, C9orf72, CA1, CA2, CA4, CACNA1B, CALU, CAMKK2, CAMP, CAPN1, CAPN10, CAPN3, CAPNS1, CASP1, CASP4, CASP7, CAST, CAT, CAV1, CAV2, CBL, CCDC22, CCL2, CCL8, CCNDBP1, CCNH, CCR1, CCR2, CCR4, CCR5, CCR6, CCT5, CD14, CD163, CD19, CD1A, CD1C, CD1D, CD1E, CD2, CD27, CD33, CD36, CD38, CD40, CD40LG, CD44, CD46, CD59, CD68, CD72, CD79A, CD86, CD9, CDH18, CDH3, CDH9, CDK4, CDKN2B, CEBPD, CEL, CELF2, CEP57, CEP63, CERS2, CETN3, CFLAR, CFTR, CHCHD7, CHEK2, CHI3L1, CHMP2B, CHN1, CHSY1, CIB2, CIC, CIITA, CISD1, CLCC1, CLEC16A, CLMP, CLN3, CLOCK, CLTC, CLU, CNGA2, CNGA3, CNOT1, CNP, CNTFR, CNTNAP1, COA3, COG4, COG6, COL6A2, COL6A3, COL9A1, COPS5, COQ5, COQ7, COX10, COX15, COX6A2, CPAP, CPOX, CPZ, CR1, CR2, CRB1, CREB1, CREM, CRKL, CRX, CS, CSF1R, CSF2RA, CSGALNACT1, CSRP3, CSTB, CTDP1, CTLA4, CTRL, CTSA, CTTN, CTU1, CUL4A, CUL5, CWC15, CWC27, CX3CR1, CXCL1, CXCL10, CXCL5, CXCR6, CYBB, CYBRD1, CYFIP1, CYP17A1, CYP1A2, CYP1B1, CYP27A1, CYP2B6, CYP2C19, CYP2C9, CYP2D6, CYP2U1, CYP3A4, CYP4F3, CYP4V2, CYP51A1, CYSLTR1, DAAM1, DACT3, DAG1, DBH, DCAF7, DCAF8, DCK, DDB1, DDIT3, DDX23, DDX4, DEFB1, DGAT2, DHCR24, DHDDS, DHH, DHRS7B, DHX16, DIAPH1, DIAPH3, DICER1, DLAT, DLC1, DLX4, DMPK, DMXL2, DNAAF2, DNAH5, DNAI2, DNAJB6, DNAJC10, DNAJC11, DNAJC19, DNAJC3, DNAJC5, DNM3, DNMT1, DOCK8, DOK2, DPAGT1, DPP4, DPP6, DPYD, DPYSL2, DSCAM, DST, DUSP19, DUSP2, DYNLL1, DYSF, EARS2, EDN3, EEA1, EGF, EGFLAM, EGR1, EGR2, EIF2AK3, EIF2B2, EIF2B5, EIF2S1, ELANE, ELAVL4, ELOVL5, ELOVL6, ELP3, ELP4, ENDOG, ENPP1, ENTPD1, EOMES, EPB41L3, EPCAM, EPG5, EPHA3, EPHB1, EPO, ERCC4, ERCC8, ERLIN1, ERLIN2, ERN1, ESR1, ESRRA, ETFA, ETFDH, ETV1, ETV6, EWSR1, EXOSC1, EXOSC10, EXOSC2, EXT1, EXT2, EXTL3, EYA1, F2R, F5, FA2H, FABP2, FADS1, FAM120A, FANCL, FAS, FASLG, FAT4, FBLN5, FBN2, FBXO38, FBXW7, FCGR2B, FCRL3, FDXR, FGD2, FGD4, FGF13, FGF21, FGF23, FGFR2, FH, FIG4, FKBP4, FLI1, FLII, FLOT2, FMR1, FN1, FOLR3, FOS, FOXA2, FOXC2, FOXD3, FRMPD4, FSCN2, FUCA1, FXN, FYRD1, G3BP1, G3BP2, GABARAPL1, GABARAPL2, GABRG2, GAD2, GALK1, GAN, GANC, GAPDH, GARIN1B, GATA2, GATAD1, GATAD2B, GBA1, GBA2, GBE1, GCA, GCDH, GCK, GCKR, GCLM, GDAP1L1, GFPT1, GGCX, GHRL, GIGYF2, GIMAP5, GJB1, GJB3, GLA, GLB1, GLIS3, GLO1, GLUL, GMPPA, GMPR, GNAI1, GNB1, GNB4, GNB5, GNRH1, GOLPH3, GOSR2, GP1BA, GPBAR1, GPD2, GPT2, GRB10, GRB14, GRHPR, GRIA2, GRIA3, GRK1, GRN, GSN, GTF2H1, GTF2H3, GTF2H4, GYPA, GYS1, HADH, HADHB, HAGH, HAMP, HAS1, HAVCR2, HBB, HBD, HDAC2, HDAC4, HEXB, HFE, HGSNAT, HIBCH, HINT1, HIP1, HK1, HK2, HKDC1, HLA-DQB1, HLTF, HMG20A, HMGA1, HMGA2, HMGB1, HMGCL, HNF1A, HNF1B, HNF4A, HNMT, HNRNPA2B1, HNRNPA3, HNRNPC, HNRNPF, HOXB7, HPRT1, HRG, HSD17B4, HSD3B1, HSD3B2, HSP90AA1, HSPA1A, HSPA1L, HSPB1, IAPP, IARS2, IBSP, ICAM1, ICAM2, ICMT, ICOSLG, IDH1, IDO1, IER3IP1, IFI16, IFI44L, IFIH1, IFIT1, IFNA2, IFNAR2, IFNGR2, IFT27, IFT80, IFT88, IGF2BP2, IGF2R, IGFBP3, IGFBP4, IGLL5, IKBKB, IKZF1, IKZF3, IL11, IL12B, IL15, IL16, IL17A, IL1B, IL1R1, IL1RN, IL2RA, IL2RB, IL32, IL4, IL6, IL6R, IL7R, IMPA2, INPP5B, INS, INSIG2, INSR, IQGAP1, IRF3, IRF4, IRF8, IRF9, IRS1, IRS2, ISCA2, ISL1, ITGA4, ITGA6, ITGAX, ITGB3, ITPK1, ITPR1, ITPR2, ITPR3, IVNS1ABP, JAK1, JAK2, JAZF1, JMY, JOSD1, KAT6B, KCNB1, KCND2, KCNH2, KCNH6, KCNJ11, KCNJ12, KCNJ5, KCNK1, KCNV2, KCTD15, KCTD3, KDM4C, KEAP1, KIAA0319L, KIAA0586, KIAA1217, KIF11, KIF1A, KIF21A, KIF7, KIFAP3, KL, KLC2, KLF4, KLF7, KLHL1, KLHL31, KLHL7, KLRC1, KLRK1, KNSTRN, KRABD4, KRCC1, KRT16, KRT8, KSR2, L3MBTL1, LALBA, LAMB2, LAMP2, LBR, LCAT, LCK, LCLAT1, LDLR, LDLRAP1, LEFTY1, LFNG, LHX2, LHX3, LIG4, LIN7A, LIPC, LIPH, LIPN, LMBR1, LMNB1, LNX1, LPA, LPAR1, LPIN2, LPP, LPXN, LRIG1, LRRK2, LTA, LTA4H, LY9, LYN, LYZ, M6PR, MAFA, MAFB, MAGI1, MAK, MANBA, MAP1LC3B, MAP1S, MAP2K1, MAP2K4, MAP2K6, MAP3K1, MAP4K4, MAP4K5, MAPK1, MAPK13, MAPK14, MAPK8IP1, MAPRE3, MAT2A, MAT2B, MATN1, MBNL1, MCCC1, MCCC2, MCL1, MDFIC, MECP2, MED12, MEF2A, MEF2C, MEFV, MEN1, MFF, MFN1, MFN2, MFSD8, MGAM, MGAT1, MGAT2, MGME1, MGP, MIA3, MICU1, MILR1, MITD1, MITF, MKKS, MLF1, MME, MMP3, MMP8, MMP9, MOGS, MORC2, MPL, MPO, MPV17, MPZ, MRPL12, MRPS34, MS4A1, MSH2, MSH3, MSN, MSTN, MSX2, MTFMT, MTHFD1, MTHFD2, MTM1, MTNR1B, MTO1, MTTP, MUS81, MVD, MX1, MX2, MYBPC1, MYCN, MYD88, MYH14, MYH9, MYL9, MYLK, MYO15A, MYO1E, MYOC, MYOF, MYOM1, MYOM2, MYPOP, MYRF, NAALADL2, NAB1, NACA, NAGA, NAMPT, NAT1, NAT2, NAV3, NBN, NBR1, NCAPH2, NCF2, NCOA4, NCR3, NDUFA8, NDUFA9, NDUFAF1, NDUFAF2, NDUFB3, NDUFB6, NDUFV2, NDUFV3, NEDD9, NEIL1, NEK1, NEK9, NEU1, NEUROD1, NF1, NFASC, NFATC1, NFE2L1, NFE2L2, NFE2L3, NFIB, NFKBIA, NGF, NHEJ1, NIPBL, NKX2-2, NLRC4, NLRP12, NLRX1, NMNAT1, NMNAT3, NNT, NOD2, NOP56, NOS3, NOTCH1, NOTCH3, NPAP1, NPB, NPC1, NPHP3, NPY1R, NR1D1, NR1H3, NR2F1, NR2F2, NRG4, NRP2, NRTN, NSF, NT5C2, NT5E, NT5M, NUDT6, NUP133, NXN, OAS1, OCLN, OCRL, ODF1, OGDH, OGFOD1, OGFRL1, OGG1, OLIG1, OLR1, ORM1, OSGEPL1, OSM, OSTF1, OTOF, OXT, P2RX7, P2RY12, PADI4, PAFAH1B1, PAH, PAM, PANK1, PANK2, PANX1, PANX2, PARD3, PARD6G, PAX1, PAX4, PBX1, PCK2, PCMT1, PCSK6, PCYT1A, PDCD10, PDE3B, PDE4D, PDE4DIP, PDE5A, PDE6C, PDE6D, PDHB, PDHX, PDP1, PDSS2, PDX1, PDXK, PECAM1, PEPD, PER1, PEX1, PEX3, PGBD3, PGK1, PGLYRP1, PGM1, PGR, PHF6, PHF8, PHOSPHO1, PHRF1, PICALM, PIEZO2, PINK1, PIP4K2B, PIP5K1B, PIP5K1C, PISD, PITX2, PITX3, PLA2G2A, PLA2G4A, PLA2G7, PLAGL1, PLAU, PLD3, PLEK, PLEKHF2, PLIN5, PLK1, PLN, PLXDC2, PMAIP1, PML, PMM2, PMP2, PMP22, PMS1, PMS2, PNPLA3, PNPLA7, PNPO, POC1B, POGZ, POLA1, POLD2, POLG, POLI, POLK, POLR1A, POLR1C, POLR3A, POLR3B, POMGNT1, PON1, PON2, POU2AF1, PPARD, PPARG, PPAT, PPBP, PPOX, PPP1R15A, PPP2CA, PRDX1, PRDX2, PREP, PREPL, PRG2, PRICKLE3, PRICKLE4, PRKAA1, PRKAA2, PRKACG, PRKAG2, PRKAR1A, PRKAR2B, PRKCD, PRKDC, PRMT5, PROC, PROM1, PROP1, PROS1, PROX1, PRPH, PRPSAP1, PRSS1, PRTN3, PRX, PSD3, PSEN1, PSIP1, PSMA5, PSMB5, PSMB9, PSMD14, PSME3, PSMF1, PSTPIP1, PTCHD3, PTEN, PTGDR, PTGDS, PTGER2, PTGER4, PTGS1, PTGS2, PTK2, PTK2B, PTPN11, PTPN12, PTPN13, PTPN22, PTPN3, PTPRC, PTPRJ, PTPRN2, PURA, PUS10, PXK, PXN, PYCARD, QTMAN, RAB11A, RAB27A, RAB3GAP1, RAB3IP, RAD23B, RAD51, RAF1, RAI1, RASA1, RASGRP3, RBFOX1, RBL2, RBM24, RBP4, RCAN1, RCBTB1, RCVRN, RDH11, RECK, RELA, RETN, RETREG1, REV1, REV3L, RFC1, RFC2, RGS1, RHD, RHO, RHOT1, RIGI, RIPK2, RMI1, RNASE3, RNASEH2A, RNASEH2C, RNASEL, RNASET2, RND2, RNF126, RNF135, RNF146, RP1, RPA1, RPA2, RPGRIP1, RPL10A, RPRD1B, RPS3A, RPS6KB1, RRAD, RREB1, RSAD2, RSPH6A, RTN1, RTN3, RTTN, RUVBL1, RUVBL2, RXRA, S100A8, S100B, S100P, S1PR1, SACS, SALL1, SAMD9L, SAMHD1, SCARB2, SCLT1, SCN10A, SCN11A, SCN3A, SCN9A, SCNN1G, SCO1, SCP2, SCYL3, SDC1, SDCBP, SDCCAG8, SDHC, SDHD, SEC14L5, SEC23IP, SEC63, SELL, SELP, SEMA4A, SEPSECS, SERAC1, SERPINA1, SERPINA12, SERPINA3, SERPINB2, SERPINF1, SERPING1, SERPINI1, SETD2, SETDB1, SETX, SGCB, SGCG, SGK1, SGPL1, SH2D1A, SH3BP2, SHOX2, SIAE, SIGLEC7, SIGMAR1, SIM1, SIX3, SKIC3, SLA, SLAMF1, SLAMF6, SLC11A1, SLC12A6, SLC12A8, SLC15A2, SLC17A6, SLC17A8, SLC19A1, SLC22A2, SLC22A5, SLC22A7, SLC24A1, SLC25A19, SLC25A20, SLC25A24, SLC25A32, SLC25A37, SLC25A42, SLC25A46, SLC25A5, SLC26A8, SLC27A2, SLC2A2, SLC2A3, SLC2A4, SLC2A9, SLC30A10, SLC30A2, SLC30A8, SLC30A9, SLC33A1, SLC35A2, SLC35C1, SLC36A2, SLC39A8, SLC40A1, SLC46A3, SLC52A2, SLC5A11, SLC5A6, SLC6A12, SLC6A2, SLC6A3, SLC6A4, SLC6A6, SLC7A14, SLC9A1, SLIRP, SLPI, SLX4, SMAD2, SMAD6, SMAD9, SMAP1, SMARCA2, SMARCA4, SMARCA5, SMARCE1, SMC4, SMTN, SMU1, SNAI1, SNAI2, SNAP23, SNAP29, SNCA, SNTB1, SNX1, SNX13, SOD2, SORD, SOX1, SP1, SP3, SPAST, SPG11, SPG21, SPI1, SPINK1, SPP1, SPRED1, SPRED2, SPRY1, SPTBN1, SPTBN4, SPTLC1, SPTLC2, SQSTM1, SRA1, SRBD1, SRC, SRD5A3, SRRT, SRSF1, SRSF3, SSB, SSH3, SSR3, STAG1, STAP1, STAT1, STAT2, STAT5B, STAT6, STK39, STMN2, STX11, STX3, STYX, SUCLA2, SUCLG1, SUFU, SUMO1, SUMO4, SUPV3L1, SYCE2, SYK, SYNM, TACR2, TAGAP, TALDO1, TANC2, TANGO2, TAP2, TARS2, TAT, TBC1D24, TBC1D4, TBC1D5, TBCE, TBL1X, TBL2, TBXAS1, TCAP, TCF4, TCF7L2, TCFL5, TCHP, TCL1A, TCN1, TDP1, TDP2, TDRD7, TEK, TERF1, TES, TET3, TEX14, TFB1M, TFEB, TFG, TGFBR1, TGFBR2, TH, THBS1, THRAP3, TIA1, TIMELESS, TIMM8B, TIMMDC1, TIMP2, TINF2, TJP2, TLR1, TLR10, TLR2, TLR4, TLR5, TLR6, TLR7, TLR8, TLR9, TM9SF2, TMC1, TMCO1, TMEM126B, TMEM184B, TMEM216, TMIE, TNF, TNFAIP3, TNFRSF11B, TNFRSF17, TNFRSF1A, TNFRSF8, TNFSF10, TNFSF13B, TNFSF4, TNFSF8, TNNI3, TOMM40, TOP2A, TOP3A, TOPORS, TOR1B, TP53, TPCN2, TPH1, TPK1, TPO, TRAK1, TRDN, TREH, TRH, TRIB3, TRIM13, TRIM32, TRIM56, TRIM68, TRIO, TRIOBP, TRIP10, TRMT10A, TRMT5, TRNT1, TRPM1, TRPM6, TRPS1, TRPV2, TRPV3, TRPV4, TSC1, TSC22D3, TSEN34, TSHZ3, TSPAN2, TSPAN31, TSPO, TTF2, TTR, TUBB1, TUBB6, TULP1, TXN, TXNRD1, TYK2, TYMP, TYMS, UBA1, UBASH3A, UBE2D2, UBE2E2, UBE2K, UBE2L3, UBE3C, UBQLN2, UCHL5, UCP2, UCP3, UFM1, UHRF1, UNC93B1, UQCRC1, USP1, VCAN, VCL, VPS13C, VPS29, VPS35, VPS37A, VSX2, VTI1A, VWA1, WDR17, WDR6, WDR7, WFS1, WIPI1, WNK1, XIAP, XPO1, XRCC4, XRCC5, YARS2, YIPF7, YWHAB, YWHAG, ZAN, ZBTB18, ZBTB22, ZBTB38, ZBTB8B, ZFP57, ZFYVE21, ZFYVE26, ZMIZ1, ZMPSTE24, ZNF169, ZNF23, ZNF346, ZNF569, ZP3
Column: Table_4.xlsx-Sheet1-Genes_present_in_at_least_two_database

Genes (82): ABCC1, ADH1C, ADIPOQ, ADRB2, ALOX5, APP, BCHE, BCL2, CA1, CA2, CASP7, CAT, CAV1, CCL2, CD14, CD40LG, CDK4, CHEK2, CXCL10, CYP1A2, CYP1B1, CYP3A4, DGAT2, DPP4, EGF, ESR1, F2R, FOS, GBA1, GRIA2, HK2, HSD3B1, HSD3B2, HSPB1, ICAM1, IGFBP3, IKBKB, IL1B, IL4, IL6, INSR, KCNH2, LDLR, LTA4H, LYZ, MAPK1, MAPK14, MCL1, MGAM, MMP3, MMP9, MPO, MTTP, NFE2L2, NFKBIA, NOS3, OLR1, PGR, PLAU, PON1, PPARD, PPARG, PRKCD, PRSS1, PTEN, PTGS1, PTGS2, RAF1, RASA1, RELA, RXRA, SLC2A4, SLC6A2, SLC6A3, SLC6A4, SLPI, SPP1, STAT1, TNF, TOP2A, TP53, TTR
Column: Table_4.xlsx-Sheet1-Potential_Therapeutic_Targets_of_XBF

Paper: PMC10881818
